Gene lists read by software from the paper's tables and supplementary files (Rummagene). Names were converted to human gene symbols, whatever the organism studied; row order is not kept.

Genes (32): ABCC2, APP, CACNA1A, CACNA1C, CNTNAP2, CSMD2, CTBP2, CTNNA3, DAB1, DCC, DLG2, DLGAP1, ERBB3, FOXP1, GRIK3, GRK5, GRM7, HTR4, HTR7, JAK1, LRRK2, MAP2, NLGN1, NOS1, NOS1AP, NRXN1, PDE4B, RBFOX1, SLC1A3, SLC8A1, UNC5C, ZMYM4
Column: fgene-16-1696764.nxml-TABLE_2-Gene

Genes (25): ADAMTS17, ALDH2, CACNA1B, CACNA1C, CACNA2D3, CAMK2D, CHRM3, DSG2, DSP, FBN1, GRK5, ITPR2, KCNQ1, LPA, LRRK2, MYBPC3, MYH11, PDE4B, PDGFD, PRKG1, RGS5, RGS6, RYR2, SLC8A1, TTN
Column: fgene-16-1696764.nxml-TABLE_3-Gene

Genes (14): ADK, CCHCR1, CSMD2, DAB1, GRID1, IGF1, IL10RB, KANSL1, LRRK2, PLSCR1, RGS5, SFTPD, SLC6A20, ZMYM4
Column: fgene-16-1696764.nxml-TABLE_4-Gene

Paper: PMC12815448
